Paper: PMC6101038
Source: Rummagene, which extracts columns of genes from supplementary tables. Genes are given as human symbols even where the study used another organism, and not in the table's order.

Column: NIHMS972898-supplement-Sup_Table_2.xlsx-Sheet1-Genes
Caption: two post-fusion16, further supporting the robustness of heterokaryon reprogramming towards a human ESC fate (**Supplementary Table 2**)
Genes (16): EIF4A1, EPRS1, GNL3, HDAC2, JADE1, KPNA2, NPM1, NRARP, RAMP2, RPL24, RPL4, RPL6, RPL7, RPLP0, SNRPF, SSB

Column: NIHMS972898-supplement-Sup_Table_2.xlsx-Sheet1-Genes_1
Caption: two post-fusion16, further supporting the robustness of heterokaryon reprogramming towards a human ESC fate (**Supplementary Table 2**)
Genes (16): AURKB, BRIX1, CALU, CCNB1, CRABP1, CRABP2, CRIPTO, IGF2BP2, LEFTY1, LIN28A, MAD2L2, NME2, PTTG1, SEMA6A, SET, SFRP2

Column: NIHMS972898-supplement-Sup_Table_3.xlsx-Sheet1-Gene
Caption: IL6-signaling including MYC and STAT3 are among the DE genes (2h and 6h, respectively) (**Supplementary Table 3**)
Genes (9): MCL1, MYC, PIM1, PIM2, PIM3, SOCS1, SOCS2, SOCS3, STAT3

Column: NIHMS972898-supplement-Sup_Table_1.xlsx-Sheet1-0_5h
Caption: the number of differentially expressed (DE) genes reaching 6430 genes by 24h (Fig. 1b, **Supplementary Table 1**)
Genes (79): ADI1, ANGPTL4, AOX1, ATF3, BTG2, CAP2, CDR2, CEMIP, CITED2, CRIM1, CSRNP1, DAG1, DUSP6, EGR2, EGR3, ENO2, ERRFI1, GAS6, GDF5, GDNF, GJA1, GPBP1L1, GREM2, HOOK2, IER2, IER3, ING1, JUN, JUNB, KLF11, KLF2, KLF4, KLHL15, MAFF, MCL1, MCTP2, NDRG1, NFKBIA, NFKBIZ, NR4A1, NTN4, NUAK2, OXTR, PDCD1LG2, PDK1, PDK4, PEA15, PHLDA1, PITPNC1, PLIN2, PMAIP1, POLD4, POSTN, PPP1R10, PSG5, RASA1, RFX8, RRAD, SALL1, SASH1, SERTAD1, SH2D5, SLC7A14, SMAD7, SOCS3, SOWAHC, SPRY4, SYNPO2, SYTL5, TAGLN, TGFB1, TPM2, TRAM2, UGCG, VWA5A, WNT5B, ZC3H7B, ZFP36, ZNF217

Column: NIHMS972898-supplement-Sup_Table_1.xlsx-Sheet1-2h
Caption: the number of differentially expressed (DE) genes reaching 6430 genes by 24h (Fig. 1b, **Supplementary Table 1**)
Genes (93): ABI2, ABL2, AEN, AGO2, AMOTL2, ANGPTL4, ARC, ARID3B, ARL5B, ATF3, BCL10, BHLHE40, CHRM2, CHST2, CITED2, CLDN4, CSRNP1, DOT1L, DUSP5, DUSP6, EAF1, EGR2, EGR3, EHD1, ERRFI1, ETS1, ETV3, FAM107B, FOSL2, GAS6, GEM, HAPSTR1, HBEGF, HIPK1, IER3, IFNGR2, INSIG1, KCTD5, KDM6B, KLF10, KLF4, KLHL15, MAFF, MCL1, MIDN, MSC, MYADM, NFATC1, NFATC2, NFKB1, NFKBIA, NFKBIE, NKX3-1, NPC1, NR4A1, NTN4, NUAK2, PELI1, PHF13, PIM3, PLIN2, PLK3, PMAIP1, PNP, POSTN, PPP1R15B, PPRC1, RELB, RLF, RRAD, SACK1G, SDC4, SEC14L2, SERPINE1, SERTAD1, SERTAD2, SLC7A14, SMAD7, SMOX, SOWAHC, SPRY2, SPRY4, SPSB1, SPTBN1, TGFB1, TICAM1, TRAM2, UGDH, UPP1, WNT5B, XIRP1, ZC3H12A, ZNF697

Column: NIHMS972898-supplement-Sup_Table_1.xlsx-Sheet1-6h
Caption: the number of differentially expressed (DE) genes reaching 6430 genes by 24h (Fig. 1b, **Supplementary Table 1**)
Genes (86): AMER1, ANGPTL4, AOX1, ARHGEF28, ARID3B, ARID5B, ARNT2, BAK1, BHLHE40, BTG2, CCN2, CCNE1, CEMIP, CHRM2, CHST2, CHST3, CITED2, CLDN4, CLEC14A, CRIM1, CXCL11, CYBRD1, DDR2, DHRS2, DRAXIN, EIF3M, EPG5, FILIP1L, FMN1, GAS6, HBP1, HERC5, HIC2, IFI44, IFIT2, IFIT3, IREB2, IRF1, KIF13A, KLF4, MDM2, MGAT5, MSC, MYLK, NCKAP5, NEO1, NEXN, NFKBIA, NLRP1, NRP2, NTN4, NUAK2, OASL, PARVA, PCNX4, PDCD1LG2, PDGFRA, PIK3IP1, PLCL2, PLIN2, PMAIP1, PNP, PODXL, POSTN, PPAT, RBMS2, RCC2, RECK, RRAD, SDC4, SEC14L2, SERINC2, SLC7A14, SMAD7, SMOX, SMURF2, SPTBN1, TGS1, TPM2, TRAF3IP2, TRAM2, UPP1, WNT5B, XIRP1, ZC3HAV1, ZNF468

Column: NIHMS972898-supplement-Sup_Table_1.xlsx-Sheet1-12h
Caption: the number of differentially expressed (DE) genes reaching 6430 genes by 24h (Fig. 1b, **Supplementary Table 1**)
Genes (87): ANGPTL4, ANKLE1, ANKRA2, ANKS1B, APAF1, ARHGEF28, ARID3A, ATP2B4, BHLHE40, BTG2, CAMK2N1, CCDC117, CCN2, CEMIP, CHRM2, CITED2, CLDN4, CLEC14A, COQ8A, CRIM1, CSTF3, CTSC, CXCL11, CYFIP2, DDR2, DDX60, DHRS2, DRAXIN, EPG5, F11R, GAS6, GGCT, HERC5, HIC2, IFI44, IGFBP6, IREB2, ISG15, MAP4, MDM2, MGAT5, MTA2, MYCBP, MYLK, NCKAP5, NECTIN4, NEO1, NEXN, NFIX, NFKBIA, NRP2, OASL, PADI4, PARVA, PCNX4, PEA15, PLCL2, PLIN2, PMAIP1, PNP, PODXL, POLR2H, POSTN, PRODH, PSTPIP2, PTBP3, RASA1, RCC2, RGMB, RPS6KA1, RRAD, RRM2B, RTN4, SDC4, SEPTIN11, SF1, SFN, SMAD7, SMURF2, TAGLN, TGS1, TLN1, TPM2, TRAF4, VWCE, WNT5B, ZC3H7B

Column: NIHMS972898-supplement-Sup_Table_1.xlsx-Sheet1-24h
Caption: the number of differentially expressed (DE) genes reaching 6430 genes by 24h (Fig. 1b, **Supplementary Table 1**)
Genes (97): ABR, ADA, ANGPTL4, ANKRA2, APAF1, ARHGEF28, ARL5B, ATP1A1, BAG2, BCL2L11, BTG2, CCDC117, CCND1, CD248, CHRM2, CLDN4, CLEC14A, COQ8A, CRABP2, CRIM1, CRIP1, CTSC, CYFIP2, CYP2S1, DCP2, DDX60, DHRS2, DNAJB5, DRAXIN, DSEL, F11R, GAS6, GLS2, HERC5, HES6, HIC2, IGFBP6, IREB2, ISG15, KDELR3, KLF11, LASP1, LTO1, MCHR1, MTA2, MUC2, NCKAP5, NDRG1, NECTIN4, NEXN, NFIX, NGFR, NRP2, OASL, PADI4, PAFAH1B1, PARVA, PCNX4, PIM1, PLCL2, PLIN2, PMAIP1, POSTN, POU5F1, PPP1R10, PRKAB2, PRODH, PTBP3, RETSAT, RGMB, RIOK3, RPS6KA1, RRAD, RRM2B, SDC4, SEPHS2, SERPINB5, SF1, SFN, SINHCAF, SLC35C1, SMAD5, SMAD7, SMURF2, SPART, SPATA31C2, TPM2, TRAF3IP2, TUBA1A, UBXN7, UCHL1, USP31, VWCE, WNT5B, YBX3, ZBTB34, ZC3H7B
